Paper: PMC9904897
Gene lists read by software from the paper's tables and supplementary files (Rummagene). Names were converted to human gene symbols, whatever the organism studied; row order is not kept.

Column: BMRI2023-1777631.nxml--Formulation
Caption: F1F2F3F4F5F6F7F8F9F10F11F12F13
Genes (10): F11, F7, F9, F2, F12, ATP5PF, F8, F3, F10, F5
